Paper: PMC10800418
Gene lists read by software from the paper's tables and supplementary files (Rummagene). Names were converted to human gene symbols, whatever the organism studied; row order is not kept.

Column: DataSheet_1.pdf-0-Gene_Names
Genes (19): SLC35G2, NINJ2, GNG11, CD48, CD244, GIMAP5, S100A10, CD74, KLRB1, IRF8, SDCBP, HMMR, CD209, STAT1, FAS, CD79B, CD79A, SNCA, MXD1
